Paper: PMC3606344
Gene lists read by software from the paper's tables and supplementary files (Rummagene). Names were converted to human gene symbols, whatever the organism studied; row order is not kept.

Column: pone.0059319.s003.xls-RNA-seq_results_Illumina-gene
Caption: ROMO1, SMAD1, ST7L, TBXA2R and immune system responses (IL12A). Detailed results are shown in **Dataset S1**  This file contains the RNA-seq results used in this paper. (XLS)  Click here for additional data file
Genes (652): ABCA1 ABLIM1 ACAP3 ACD ACER2 ACOX3 ACSS1 ACTB ACVR1 ADAMTS10 ADAMTS7 ADCY1 ADGRB1 ADGRE2 AEN AFF1 AFG2B AGAP1 AGAP2 AHDC1 AHNAK AHNAK2 AIG1 AKAP13 ANK3 ANKRD61 ANKZF1 APAF1 APBA3 AR ARHGAP21 ARL13B ASTN2 ATAD1 ATOH8 ATP11A ATP11C ATP5PB ATP5PF ATP6V1A ATRX ATXN7 BACE1 BAIAP3 BANP BCOR BEND7 BICDL1 BICRA BID BIN3 BLOC1S2 BMPR1B BRD8 BRIP1 BTBD19 BTBD7 BTF3L4 BTG2 C11orf68 C11orf86 C1orf35 C1orf56 C9orf43 CACNA2D1 CACNB2 CAMK2D CAMKK1 CAMSAP2 CAND2 CAPG CARF CBX2 CBX4 CC2D2A CCDC126 CCDC14 CCDC171 CCDC18 CCDC39 CCDC69 CCDC88B CCDC88C CCDC9 CCNE1 CCNG1 CCNJ CCNL1 CDC14B CDC42 CDC42EP1 CDK10 CDK2AP2 CDKL5 CDKN1A CDT1 CEACAM1 CENPL CENPU CEP250 CEP83 CEP85L CES2 CHD3 CHD9 CHST3 CILK1 CIZ1 CLCC1 CLEC2L CLHC1 CLN8 CMPK2 CMTM1 CNFN CNOT12 CNOT8 CNTNAP3 COL4A3 COL4A4 COL7A1 COL9A3 COPA CORO6 COX20 COX7A2 CPA4 CPE CPEB2 CPEB4 CRB3 CRELD1 CSNK1G1 CSPP1 CYP1B1 DBNDD1 DCAF6 DCP1B DCUN1D2 DCUN1D3 DDB2 DENND1B DHFR2 DIP2B DLG4 DNAH5 DNAI3 DNAJB2 DNAJC3 DNASE1L2 DNM1L DNM3 DOCK1 DOK1 DOK3 DTWD2 DUT DYNC2H1 DYNLT4 E2F2 E2F7 EDA2R EEF1A1 EEIG1 EFCAB3 EI24 EIF1 EIF2AK2 EIF3F ELF2 ELMOD3 ELOC EML3 ENO3 EPS15 ERAP2 ERICH6 EXOC4 EXOSC8 F3 FAM227B FANCL FAS FASTKD2 FAT4 FBXL17 FBXL18 FBXO42 FBXO9 FDXR FKBP15 FN1 FOXP3 FRK FURIN FUS GALNT13 GCAT GCSAM GDF15 GLS2 GMEB1 GNE GPER1 GPRASP1 GPRC5D GPSM2 GRHL3 GRIK5 H2AX HARS2 HAS3 HIPK2 HLCS HMGN5 HNRNPDL HOXC8 HSCB HSD11B1L HSFX2 HSPA1A HSPA1B HSPB1 HSPG2 HYI ICA1 ICAM2 ID1 IFIT3 IFT74 IGFBP4 IGSF1 IGSF10 IL12A IMPDH1 INSYN2A ISCU ITFG1 ITGAM ITPR1 JDP2 KBTBD3 KBTBD4 KCNAB2 KCNH4 KDM6B KHDC4 KHK KIAA1328 KIN KITLG KLC3 KLF11 KLF16 KLHL24 KMO KMT2E KRT83 KYAT1 LACC1 LARP4 LCA5L LCLAT1 LIPT2 LMNB1 LMNTD2 LMO7 LNP1 LNPEP LNPK LOXL3 LRATD2 LRP8 LRRC20 LRRC26 LRRC27 LRRC39 LRTM1 LY6K LYNX1 LYSMD4 MACF1 MAD1L1 MAFF MAGEA11 MAGI3 MANF MAP3K2 MAP4K4 MAP9 MAPDA MAPK8IP2 MAPK8IP3 MARCKS MARK4 MAVS MDH1B MDM2 MED13 MEF2A METTL21A METTL8 MEX3D MFAP2 MFAP4 MGAT5 MIB1 MID1IP1 MLPH MNT MORF4L1 MORN1 MORN4 MPC2 MRPL52 MRPS11 MRTFB MT2A MTA3 MTCL2 MUS81 MYC MYH7B MYO1B MYO5A MYOCD MZT2A MZT2B NAA15 NAA38 NAIF1 NCSTN NDUFA1 NDUFA2 NDUFA3 NDUFAF7 NDUFB7 NEBL NEDD8 NEK10 NEK11 NELFA NFKB2 NFKBIL1 NIPAL3 NIT1 NKAPD1 NOSTRIN NOTCH1 NPHP4 NRG1 NRL NSD1 NSG1 NUBP2 NUCKS1 NUDT5 NUP62CL OFD1 OGFR OPA1 OPHN1 PABPC1L PAN3 PANK1 PAPLN PARD6A PCDHA2 PCLAF PDE4D PDK1 PDK2 PDRG1 PEX2 PEX6 PFKFB2 PGAP1 PGF PGPEP1 PHACTR2 PHLDA3 PIBF1 PIGK PIK3IP1 PIKFYVE PIP5K1C PKDCC PKN1 PLCB3 PLCL2 PLEKHA8 PLGLB1 PLTP PLXNB2 POLG POLM POLR3D PPIL6 PPM1D PPP1R12C PPP1R13L PPP1R14B PPP1R35 PPP1R3B PPP4R3A PRC1 PRIMPOL PRMT2IP PRRT3 PSIP1 PSMD7 PSMG3 PSMG4 PTBP3 PTCD3 PTER PTGS2 PTK2 PTPRG PXMP2 RAB2B RAB6B RALGPS1 RBPJ RC3H2 RCCD1 REC8 RETSAT REV3L RFX7 RGS11 RGS19 RHCE RHOBTB2 RHPN1 RIC1 RITA1 RNASEH2C RNF150 RNF169 RNF19B RNF207 RNF220 RNF25 RNF32 RNF44 ROMO1 RPH3AL RPL10A RPL12 RPL35 RPL37 RPP30 RPS10 RPS12 RPS13 RPS19 RPS21 RPS27A RRM2B RSPH1 RUFY3 SACK1H SAMD14 SAP30L SAR1B SART1 SAT1 SCMH1 SCN1B SCP2 SEC61A2 SEC62 SELENOI SEMA3A SEMA3F SERP1 SESN1 SESN2 SFMBT2 SFT2D2 SH3BP2 SH3YL1 SHBG SIM2 SIRT6 SLC12A6 SLC16A6 SLC22A1 SLC22A23 SLC23A1 SLC25A23 SLC25A37 SLC27A3 SLC27A5 SLC30A1 SLC30A4 SLC31A2 SLC35E3 SLC35F2 SLC38A1 SLC45A3 SLC49A3 SLC4A5 SLC7A11 SLC7A5 SLFN11 SLFNL1 SMAD1 SMAD5 SNRPE SNX24 SPAG1 SPATA18 SPATA6 SPATA6L SPC25 SPEN SPOCD1 SPOUT1 SRPK2 SSUH2 ST6GAL1 ST7L STAT5A STEAP2 STOM STPG1 SULF2 SUPT3H SUSD6 SUV39H2 SYTL5 TANC1 TAPT1 TARS2 TBC1D22B TBCA TBXA2R TCFL5 TCP11L1 TENT5A TESK2 TET2 TFB1M TFDP2 TFEB TGFBR3 THEM6 THNSL1 THSD1 THUMPD3 TIAM2 TIGAR TIGD6 TIRAP TJP3 TLE4 TM2D2 TMC6 TMC8 TMEM106A TMEM169 TMEM182 TMEM184C TMEM192 TMEM198 TMEM217 TMEM222 TMEM243 TMEM44 TMEM68 TMLHE TMOD1 TMTC2 TMTC3 TNFSF9 TNRC18 TNRC6A TNS2 TOB1 TOE1 TONSL TOR1AIP1 TP53INP1 TPM2 TRABD TRAF1 TRAF4 TRANK1 TRAPPC2 TRIAP1 TRIM14 TRIM74 TRNT1 TSPAN18 TUBB2B TYW1 UBR3 UBXN11 UCN UGGT2 UHRF2 ULK4 USP40 UTY VANGL1 VCAN VGLL3 VIM VPS13B VPS13C WASF1 WDPCP WDR27 WDR43 WIPF1 XPC XRCC3 XYLT1 YBEY YIPF4 ZBED3 ZBTB37 ZBTB38 ZCWPW1 ZFP36L2 ZKSCAN3 ZMAT3 ZNF141 ZNF148 ZNF160 ZNF296 ZNF335 ZNF354A ZNF354B ZNF367 ZNF397 ZNF418 ZNF445 ZNF589 ZNF594 ZNF638 ZNF747 ZNF780B ZNF79 ZNF791 ZNF841 ZNF852 ZNF90 ZSWIM9 ZYG11B
